Paper: PMC10626482
Gene lists read by software from the paper's tables and supplementary files (Rummagene). Names were converted to human gene symbols, whatever the organism studied; row order is not kept.

Column: fimmu-14-1274519.nxml--Marker
Caption: immune phenotyping and immunofluorescence obtained from different companies are listed below with details ( **Table 1**)  List of antibodies used for immunostainingCD 21/35CD43CD-TCRCD5CD23CD93CD19CD161Gr-1CD11bPCNAp53
Genes (7): SPN, PCNA, CD5, FCER2, CD19, CD93, KLRB1
